Gene lists read by software from the paper's tables and supplementary files (Rummagene). Names were converted to human gene symbols, whatever the organism studied; row order is not kept.

Genes (20): KIF11 SLC25A15 BUB1 SKA3 KPNA3 DIAPH3 HMGB1 NUFIP1 RFC3 SUCLA2 NUDT15 SMC2 LIN9 DTL RMI1 CKAP2L ECT2 BORA RACGAP1 SPC25
Column: 13019_2026_4634_MOESM1_ESM.docx-1-Positively_Correlated_Gene

Genes (20): SOD3 CD79A CAPN8 C11orf96 IGLL5 IGLL1 CPNE5 CRIP1 CD19 NHERF2 TNFRSF13B CHRDL2 P2RX1 CCDC69 PTGDS JSRP1 CD79B RRAS MEI1 VASN
Column: 13019_2026_4634_MOESM1_ESM.docx-1-Negatively_Correlated_Gene

Paper: PMC13663042
